Paper: PMC3766266 (part 68 of 105)
Gene lists read by software from the paper's tables and supplementary files (Rummagene). Names were converted to human gene symbols, whatever the organism studied; row order is not kept.

Column: 1476-4598-12-70-S6.xlsx-c2_all_v3_1_symbols_7ARACNE_FAe-Unnamed_190
Genes (554): AARSD1, ACADM, ACADS, ACADSB, ACKR3, ACSL1, ACTN1, ADAM19, ADAMTS4, ADAMTS5, ADCY6, ADD3, AGMAT, AHI1, AKAP9, AKR1C3, ALDH2, ALDH3B2, ALKBH5, ANGEL1, ANXA3, ANXA4, AP4M1, ARG2, ARHGDIA, ARL4A, ARPP19, ATG16L2, ATIC, ATM, ATP13A3, ATP1A3, ATP2C1, ATP4B, ATP5MC3, ATP8B1, AURKB, AXIN1, B4GALT4, BAG5, BBX, BCAM, BCAR3, BCL2L1, BCL6, BCL7A, BEND6, BET1L, BIRC3, BIRC5, BMP2, BMP2K, BMPR2, BOD1, BRD4, BTN3A3, BTRC, BUB1B, C1orf54, CA11, CALB2, CALM1, CALM3, CAMK2N1, CAMKV, CAPN1, CAST, CBFB, CBL, CCDC15, CCDC28A, CCDC6, CCDC71, CCNA2, CCNI, CCR5, CD109, CD302, CD3G, CD44, CDH2, CDK1, CDK4, CDKN1C, CDKN3, CDO1, CENPK, CFAP206, CFB, CFHR1, CHAC1, CHN1, CHN2, CHRNA5, CHST1, CIRSR, CLIP4, CLK4, CLTB, CMBL, CMPK1, CNPY2, COA1, COL1A2, COL27A1, COL8A2, COPZ2, COX7A2, CPN1, CR1L, CRBN, CREB5, CREBBP, CRYAB, CSF2, CSNK1D, CST7, CTNND2, CTSL, CXCL8, CYFIP2, DAD1, DDIT4L, DEGS1, DEK, DEPDC1B, DKK3, DLC1, DLGAP2, DLST, DNAH5, DNAJA2, DNAJB9, DRG2, DSC1, DUSP1, DUSP2, DYNC1LI1, E2F6, ECPAS, EDN2, EFCAB11, EGFL7, EIF4EBP1, ELAPOR1, ELAVL1, ELK3, EMP3, ENDOD1, ENSA, ERICH3, ERO1A, EVC2, F11R, FADD, FANCA, FBXO32, FERMT1, FGD6, FGFR2, FIGNL1, FKBP5, FLOT2, FNBP1L, FRAT2, FSCN1, FTO, FZD1, FZD7, GAB2, GADD45G, GALE, GAS1, GAS2L3, GAST, GATA4, GCFC2, GEMIN2, GEN1, GET1, GFPT1, GFPT2, GH2, GINS1, GLDC, GLI4, GLIPR1, GLO1, GMPR, GNAI1, GNB1, GNB4, GNG12, GNPTAB, GNS, GOLGA7, GON7, GOT2, GP5, GP6, GPAA1, GPD1, GPT2, GPX3, GRB10, GRK6, GYPC, H2AC8, H2AX, H2BC11, H2BC12, HACD4, HACE1, HARS1, HCCS, HCST, HDAC5, HEBP1, HERC2, HES1, HIF1A, HLA-DQA2, HLX, HNRNPA2B1, HNRNPF, HOXA4, HOXA7, HOXC10, HSPD1, HSPE1, HTR1A, HTRA1, IER3, IFIH1, IFITM2, IFNAR2, IGFBP5, IGIP, IL18, IL6, IMPDH1, INAVA, INHBA, INPPL1, INSRR, IQGAP2, ITGA2, ITGA3, ITGAL, ITGB1, ITM2A, ITSN1, IVD, IVNS1ABP, JCHAIN, JUP, KCNA5, KCNJ3, KCTD18, KDSR, KEAP1, KIR2DL5A, KISS1R, KIT, KLHL13, KLKB1, KLRF1, KRT10, KRT7, L1CAM, LAD1, LAMA4, LARGE1, LAT, LBX1, LCP2, LDB1, LDLRAD4, LEMD3, LETM1, LGALS3BP, LGALS8, LIPF, LMNB2, LMO7, LPAR2, LPAR6, LRIG1, LRP8, LRRC8C, LRRFIP1, LRTM2, LSM4, LST1, LUC7L2, LYN, MAD2L2, MALL, MARVELD3, MBNL1, MCTP2, ME1, ME3, MED10, MED28, METRN, MINDY3, MOBP, MPZL1, MRPS10, MSMB, MTCL1, MTHFD1L, MYEOV, MYL11, MYO10, MYO6, MYOM2, NAA15, NAAA, NCLN, NCOA1, NDUFAF3, NECAP2, NECTIN2, NEFL, NEK7, NES, NFE2L2, NFIB, NFKB1, NIF3L1, NLRC5, NLRP2, NME3, NODAL, NPC1, NQO1, NR1H3, NREP, NRXN2, NUCB1, NUCKS1, NUP37, OCEL1, OGA, OGT, OR4C11, OR51I1, OR8H1, OR8J1, OSR2, PAK1, PAPPA, PBX3, PCBP2, PCDHA1, PCGF6, PDK4, PDLIM3, PECAM1, PENK, PFKP, PHYH, PIGA, PIH1D1, PIK3CB, PIK3R1, PINK1, PJA2, PLK2, PLP2, PLTP, PLXNC1, PMPCB, POGLUT2, POLR3B, POP7, PPA1, PPIA, PPIB, PPL, PPP1R16B, PPP1R3C, PPP6R3, PRAMEF2, PRDX2, PRIM2, PRKCA, PROX1, PSCA, PSIP1, PSMD7, PTAFR, PTBP3, PTH2, PTPN12, PTPRA, PTPRT, PTRH2, RAB11FIP1, RAB1A, RAD21, RAD51, RAP1GAP2, RBM25, RBM8A, RBMS1, RFC2, RFC3, RILPL1, RIMS1, RIMS4, RNF112, RNF138, RNF187, RPLP2, RPS19, RPS21, RPS25, RTL6, RUNX1T1, RXRA, S1PR3, SCAMP2, SCN1B, SEC14L3, SEC24A, SEC31B, SEMA3C, SEMG2, SEPTIN7, SEPTIN9, SERP1, SERPINB9, SERPINE1, SETD1A, SEZ6L2, SF3A2, SGO1, SH3GLB2, SIGLEC15, SIX5, SLC15A2, SLC16A6, SLC1A3, SLC22A4, SLC25A40, SLC2A8, SLC35D1, SLC35F2, SLC35H1, SLC5A1, SLC7A1, SLIT3, SLITRK1, SMAD7, SMO, SMURF2, SMYD3, SNAI2, SNTB1, SNX17, SOCS2, SOX17, SPAG9, SPHK1, SPINT1, SPRED2, SPSB1, SRP68, SRRM2, SRSF10, SSRP1, STIMATE, STIP1, STMN1, STX4, SUMO1, SYDE2, SYPL1, SYT12, SYTL5, TAP1, TARP, TBC1D4, TBCB, TBR1, TCAP, TCF20, TCF3, TCF7L1, TCTN1, TFDP2, THOC6, THY1, TINAGL1, TLR4, TMED3, TMEM151A, TMEM200A, TMEM268, TMEM97, TMLHE, TMPRSS4, TNFRSF12A, TNFRSF19, TNFRSF1B, TNFRSF21, TOP2A, TOP3B, TP53INP2, TPD52, TPX2, TRIM10, TRIM2, TRIM25, TRIM47, TRIOBP, TRIP6, TRMT10C, TTC39B, TUBA1B, TUT4, TXNDC16, TXNIP, UBA6, UBE2D3, UBOX5, UPF1, UQCRB, URGCP, USP14, USP25, VAPA, VWDE, WSB2, XKR8, YPEL5, YWHAE, ZBTB45, ZBTB48, ZC3H13, ZFP90, ZG16B, ZGPAT, ZMYND8, ZNF124, ZNF197, ZNF428, ZNF573, ZNF587, ZNF703, ZNF76

Column: 1476-4598-12-70-S6.xlsx-c2_all_v3_1_symbols_7ARACNE_FAe-Unnamed_191
Genes (550): ABAT, ABCC6, ABCG1, ABHD16B, ACADVL, ACSBG1, ACTC1, ACTL7B, ADA, ADCY8, ADD3, ADGRA2, ADGRB2, ADK, AEBP1, AGPS, AIF1, ALDH1A1, ALDH1L2, ALDH2, ALOX5AP, AMPD3, ANKRD22, ANKRD46, ANXA3, AP3B2, ARL16, ARL6IP5, ARPC2, ARPC5L, ARRDC3, ASPHD2, ATAD3A, ATOH7, ATOX1, ATP12A, ATP2A2, ATP2A3, ATP2B4, ATP5MC3, ATP6V1D, ATXN10, B4GALNT4, BASP1, BAZ2B, BCL7A, BIRC2, BLVRB, BMP2, BPIFA1, BTBD6, C1D, C1RL, C2orf42, C2orf68, C8orf33, CACNA1C, CADM1, CALHM2, CALM2, CAMK1G, CARD10, CASP2, CASS4, CAT, CBX1, CCDC18, CCNA1, CCNB1, CCND2, CCNE1, CCNH, CCR6, CCT3, CD52, CD53, CD63, CD69, CD79B, CD8B, CDC20, CDC6, CDKL1, CDKN1C, CENPK, CEP78, CFLAR, CHCHD2, CHD1, CHEK1, CISD1, CITED2, CLCN7, CLDN4, CNN1, COL17A1, COL4A6, COMTD1, COPS5, COTL1, COX7C, CP, CRLF1, CTCF, CTHRC1, CTLA4, CTNND1, CXCL10, CXCR1, CXXC5, CYBB, CYP2A6, CYP2D6, CYP3A4, CYP51A1, DACT1, DALRD3, DCAF7, DDIT4, DDX11, DIAPH3, DICER1, DKC1, DKK1, DLGAP5, DLK1, DNAJA1, DNTTIP1, DOC2B, DPCD, DPEP2, DRG1, DSCC1, DTX3L, DYNLL2, EDA, EFEMP1, EIF2B1, EIF3H, EIF3K, EIF4EBP3, EIF6, EMCN, ENKUR, EPS8, ERBB2, ETFB, ETV5, EXOC6B, FADS1, FAIM, FAM217B, FANCI, FAS, FBLL1, FBXO25, FBXO5, FCGRT, FCMR, FMO5, FN1, FOXE3, FOXN3, FREM2, FUOM, FZD7, G0S2, GABBR2, GABPA, GAD1, GAS7, GEMIN6, GFPT1, GHDC, GMCL1, GMIP, GMPR, GPC3, GPD1, GPR55, GPR65, GPRC5C, GRAMD4, GREB1, GRIA3, GRWD1, GSDME, GTPBP2, H1-10, HADHA, HAGH, HASPIN, HERC5, HERPUD1, HINT3, HIPK2, HMMR, HNRNPA1, HOXA9, HPGD, HSD17B12, HSPA13, HSPB3, HUWE1, IAPP, IFFO2, IFI27, IFNA7, IFNAR2, IGFBP3, IMPA2, ITGAM, ITGB1BP2, ITGB2, ITGB4, ITPR2, JAM2, JUN, KCNQ1, KCNQ5, KIF4A, KIR2DL2, KIRREL3, KLF8, KLHL21, KLHL27, KLHL9, KLRC4, KMO, KRT13, KRT18, KRT23, KRT7, KY, LAMP1, LARGE1, LGALS2, LMBRD2, LNPEP, LPAR4, LPCAT4, LRCH3, LRRC71, LRRK2, LSS, LTBP2, LTBP3, LY6D, LY6E, LYPD3, MAF, MAMDC2, MAP4K2, MAPK12, MAPKAPK3, MARCHF4, MARCKS, MAST4, MDH1, ME1, MED13, MED14, MEN1, MEST, METTL9, MFAP2, MFGE8, MGLL, MID1, MINDY1, MITF, MLEC, MMEL1, MMP2, MORC4, MPHOSPH9, MRAP2, MRGPRG, MRI1, MRPS16, MRPS2, MTA1, MTFP1, MTX1, MTX2, MUC4, MX1, MYC, MYH10, MYO10, MYO1F, N4BP2L2, NABP1, NCAM2, NCAPH2, NDUFA7, NDUFA9, NEFM, NEMF, NFE2L1, NFIL3, NFKBIZ, NHP2, NIN, NIP7, NLRP6, NMNAT3, NOLC1, NPM3, NRAS, NTN4, NUCKS1, NUMA1, NUP85, NUP88, NUPR1, NXPH2, ODF2, OR2C3, OR4S2, OR51I2, OR51V1, OR8K3, OXSR1, P3H1, PABPC4, PADI1, PATZ1, PAX6, PCDHGA11, PCLAF, PCNX3, PDCD5, PDE3B, PDLIM4, PDXDC1, PEBP1, PF4, PGF, PGK1, PGM1, PGRMC1, PHKA1, PHYHIP, PIAS3, PIGF, PIK3CA, PIK3R2, PILRA, PIN1, PINX1, PKM, PKMYT1, PLA2G6, PLAC1, PLEKHF2, PLIN3, PLK1, PLTP, PLXNA2, PMPCA, POLN, POU2AF1, PPP2R3A, PRELP, PRIM1, PRKACG, PRKD1, PRR11, PRSS22, PRSS23, PRTN3, PSMD12, PSMD6, PSMD8, PTBP3, PTGDS, PTGES3, PTPN1, PTPRE, PUM3, PVALB, PXK, PYROXD2, QSOX1, RAB2A, RAB4B, RABGAP1, RABGAP1L, RALGDS, RALY, RAPGEF5, RARA, RASAL1, RB1CC1, RBM47, RBX1, RCOR1, RECQL, RECQL4, REEP1, RGS4, RIDA, RIMBP3, RIPOR3, RNASE2, RNASEH2B, RNF11, RNF166, RNF44, RNF5, RNMT, RPS2, RPS20, RPS6KA3, RSRC1, RTKN2, RXFP2, RXRB, S100A11, S100A6, SAA4, SCD, SEMA3B, SEMA3C, SEMA4D, SEPHS1, SERBP1, SERP1, SERPINE2, SESN3, SF1, SFRP1, SFXN2, SHANK2, SHBG, SHH, SIGLEC5, SKP1, SLC16A10, SLC16A3, SLC17A5, SLC22A5, SLC25A16, SLC25A24, SLC2A3, SLC2A5, SLC39A8, SLC52A3, SLC6A1, SLC6A12, SLCO4A1, SLIT1, SLITRK6, SMC2, SMU1, SOCS3, SORL1, SOS1, SOX17, SPIB, SPIN4, SPTY2D1, SQSTM1, SRC, SRM, SRSF9, SSRP1, STAG1, STAT5B, STEAP1, STK17B, STOM, STON1, STX1A, STYXL1, SUGT1, SULT2B1, SYN3, SYT1, TAB2, TAF6, TAF9, TAGLN3, TARS1, TASOR2, TCEAL3, TCF7, TCF7L2, TCIM, TESPA1, TEX9, TFAP2C, TFDP1, THBS3, THPO, THRSP, TLR2, TM2D1, TM6SF1, TMEM125, TMEM183A, TMEM33, TMPO, TNFAIP8, TNFRSF9, TOMM22, TOMM34, TOP3A, TOP3B, TOX, TPTE2, TRAP1, TRIM37, TTK, TUBA1C, TUBA8, TUBGCP4, UBA3, UBE2E1, UFL1, URGCP, VARS1, VASH1, VEGFC, VPS37C, WBP4, WDR45, WDR6, WDR91, WFDC3, WNK4, WTAP, XPC, XPO1, YARS1, YBX3, YIPF6, ZBTB48, ZDHHC11, ZDHHC23, ZDHHC9, ZMIZ1, ZNF160, ZNF185, ZNF302, ZNF367, ZNF556, ZNF703, ZNF804A

Column: 1476-4598-12-70-S6.xlsx-c2_all_v3_1_symbols_7ARACNE_FAe-Unnamed_192
Genes (545): ACADM, ACAT2, ACTN1, ACTR2, ACVR1B, ACY1, ACYP1, ADGRE2, ADRB3, AIPL1, AKAP8L, AKR1A1, ALDH4A1, ALDOC, APBB2, APOC1, ARAP2, ARF1, ARHGAP6, ARHGAP9, ARHGDIB, ARID5B, ARL4D, ARMCX2, ASB12, ASB8, ATP1A4, ATP5MK, ATP5PD, ATP6AP2, ATP6V1F, ATXN1, B2M, B3GALNT1, B4GALT4, BBS2, BBS7, BCAS4, BCS1L, BIN1, BLTP1, BMP4, BOK, C1GALT1C1, CA2, CAD, CALM3, CAMK2B, CAMSAP2, CAMSAP3, CAP1, CATSPERB, CCDC186, CCDC34, CCK, CCL28, CCL5, CCNK, CCNT1, CCR4, CD200, CD40LG, CD93, CDC50A, CDC6, CDC7, CDKL2, CDKN1C, CDO1, CEACAM8, CENPM, CEP120, CFD, CFL2, CFLAR, CHAC2, CHCHD1, CHMP1B, CHRM5, CITED1, CITED2, CKS1B, CLDN18, CLEC11A, CLEC5A, CLK1, CLMB, CMTM1, CMTR2, CNP, COBL, COL21A1, COPZ2, CORO1C, CP, CREB3L2, CRIM1, CRK, CST7, CTDSP1, CTSC, CTSE, CTSH, CTSS, CX3CL1, CXCR2, CYTH1, DBP, DCLRE1B, DDA1, DDI2, DDIT4, DDX18, DENND4C, DENND5A, DENND6A, DEPTOR, DGCR2, DLGAP4, DMPK, DNAH7, DNAJB9, DNAJC3, DONSON, DPP3, DST, DTYMK, E2F6, EDN1, EDNRA, EFNB1, ELAC2, ELOVL6, EMILIN1, ENAH, EP400, EPHA5, ERCC2, ERCC4, EREG, ETFB, ETHE1, FBXO2, FCN1, FEZ2, FGF16, FGF19, FGF20, FKBPL, FLI1, FLNB, FLVCR1, FOXO1, FOXP4, FXYD6, FZD2, GABRA2, GABRA4, GADD45A, GALNTL6, GATA1, GATA3, GATM, GBP2, GCLC, GCNT2, GEMIN6, GFM2, GJA1, GJB2, GLA, GLDC, GLIPR2, GLRX2, GLS, GMNN, GNAI1, GNAS, GNL2, GPC4, GPNMB, GPRC5B, GSK3B, GSTA4, GSTM1, H1-10, H2AC16, H2AC6, H2AX, H3-3B, HDAC10, HEMK2, HINT3, HIPK2, HIPK3, HK1, HLA-DMA, HLA-DQB1, HM13, HMGA2, HNRNPK, HOMER1, HOXD13, HPRT1, HS3ST1, HSD11B2, HSPA4, HSPA6, HSPH1, HYPK, ID2, IGDCC4, IGF1, IKBKB, IL13RA1, IL7R, ILDR1, ILDR2, INF2, INPP4B, IPO4, IRX3, ITCH, ITGA1, ITGA7, ITGAV, ITGB5, ITGB7, ITIH3, ITPR1, JHY, KCNA3, KCNJ15, KCNJ2, KCNK13, KGD4, KIFAP3, LAMA5, LCP2, LDLR, LHPP, LIG3, LIMK2, LLGL1, LMAN1, LPAR1, LPAR6, LPCAT1, LTBP4, M6PR, MAD2L2, MAFB, MAG, MAGEA3, MALT1, MAPK8, MAPKAP1, MARCKSL1, MAT2A, MATCAP2, MATK, MCM4, MDFIC, MELK, MFSD12, MGP, MINDY1, MIS18BP1, MKNK2, MOXD1, MROH7, MRPS33, MT1E, MT2A, MT4, MTDH, MTF2, MTHFD1, MTRR, MYD88, NABP1, NCOA7, NCR3LG1, NDRG2, NEUROD4, NFE2L2, NFKBID, NIPSNAP2, NKX2-3, NOD2, NPTX2, NRCAM, NREP, NSG1, NSMCE1, NT5E, NUAK1, NUP160, NUP205, NUP210, NUP214, NUTF2, OGG1, OR1S2, OR2T29, OR4C6, OR52D1, OR8J1, OTOP3, OXA1L, PALLD, PAXIP1, PCDHB1, PCSK5, PCYT1B, PDCL, PDE2A, PDE8A, PDGFRB, PDLIM3, PDS5B, PEA15, PEAR1, PEG3, PER3, PEX11G, PFKL, PHF20, PHYHIPL, PIGX, PIK3AP1, PIK3C2A, PIK3R3, PITPNC1, PLAAT3, PLAC1, PLAUR, PLD3, PLEK, PLEKHB1, PLIN2, PLPP1, PLPP2, PLSCR1, PNPLA2, POLD3, POLDIP3, POLE2, POLQ, PON3, POP4, PPP1CB, PRAMEF8, PRB1, PRICKLE1, PRKACA, PRKACB, PRMT6, PRODH, PRR15, PRSS23, PRTG, PSMD9, PSME3, PSMG1, PTCD2, PTPA, PTPN2, PTPRO, PTS, PYGM, RAB27A, RAB27B, RAB2A, RAB34, RAD51, RANBP1, RAP1GAP, RAPGEF3, RBBP9, RBM4, RBM6, RBMY1A1, RFC5, RGS12, RGS3, RHOT2, RHOV, RIOK2, RNMT, RPL36, RPP30, RPRD2, RPS21, RPS3, RPS5, RRAGC, RTCB, RUNDC3B, RXRG, S100A11, S100A9, S1PR2, S1PR5, SAMD12, SARM1, SARNP, SAT1, SCAMP1, SCD, SCN2A, SCNN1G, SDC4, SEC61G, SEC62, SEMA4B, SEPTIN8, SERINC5, SERPINE1, SERTAD2, SETD1B, SFPQ, SFXN1, SGMS1, SGPL1, SH3BGRL2, SH3BP1, SH3KBP1, SIX3, SLAMF6, SLC16A1, SLC16A2, SLC16A6, SLC25A14, SLC2A11, SLC30A1, SLC30A9, SLC39A6, SLC43A1, SLC6A1, SLC9A1, SLCO5A1, SLU7, SMC5, SMNDC1, SNN, SNRNP70, SOD2, SOS2, SOWAHA, SOX4, SOX7, SPAG5, SPDEF, SPX, SRGN, SRPK1, SRRT, SRSF10, SRSF6, SSR3, ST3GAL4, ST6GALNAC3, ST8SIA6, STAG2, STC2, STOM, STX2, SUCLG2, SULT2B1, SUMO3, SVEP1, SYCP2L, SYNE3, SYNGR3, SYT5, TACC1, TACSTD2, TANGO2, TBC1D13, TCF12, TCOF1, TEAD4, TENT4A, TERT, TFF3, TFPT, TGDS, TGFBR2, TGM1, TIMP2, TMED2, TMEFF1, TMEM100, TMEM123, TMEM144, TMEM160, TMEM171, TMEM47, TMPRSS15, TMT1A, TOR3A, TP73, TPM3, TRAF1, TRIL, TRIM27, TRIM72, TSHZ1, TSPAN12, TSSC4, TUT7, UBE2E2, UBE2L6, UBE2M, UBE2O, UBE2V1, UGP2, UGT2A1, URI1, VAMP7, VASH1, VCAN, VEZT, VIM, VLDLR, VPS26B, WBP1L, XAF1, YAF2, YWHAE, ZBTB14, ZBTB43, ZBTB44, ZCCHC10, ZDHHC3, ZDHHC8, ZFAND2A, ZMYM5, ZNF136, ZNF253, ZNF503, ZNF704, ZNF76, ZNRD2

Column: 1476-4598-12-70-S6.xlsx-c2_all_v3_1_symbols_7ARACNE_FAe-Unnamed_193
Genes (544): AAAS, ABCB9, ABHD6, ACSL3, ACTN4, ADGRG4, ADGRL2, AGPAT1, AKAP13, ALDH3B1, ALDH5A1, ALDH9A1, ALDOC, ALK, ANXA9, ARFGEF2, ARID5B, ARL4C, ARMCX1, ASCL1, ASIC5, ASPN, ATAD2B, ATF2, ATP1B1, ATP5ME, ATP6V0A1, ATP6V0C, AUTS2, AZIN1, BAK1, BBOX1, BBS9, BCL2L10, BCO2, BICC1, BNIP3, BTBD3, BUD23, C11orf58, CA14, CALM1, CALU, CAMK2N2, CARS1, CASD1, CAV2, CBLN1, CBS, CCDC186, CCDC198, CCDC86, CCNE2, CCNT2, CD1C, CDC20, CDC25B, CDC25C, CDC42SE2, CDCA7, CDH13, CDK1, CDK19, CDK20, CDKN1A, CENPE, CEP57, CEP72, CETN3, CFAP91, CHIC2, CHSY1, CKLF, CLDN9, CLIC1, CLIC4, CLTB, CLXN, CNN1, CNPPD1, COL3A1, COL6A2, COLGALT1, COX11, CPEB3, CRHR2, CRYAB, CRYM, CSTB, CTH, CXCL10, CXXC5, CYB561, CYB5A, CYBC1, CYP11B2, CYP1A2, CYP1B1, CYP24A1, CYTL1, DDX11, DDX46, DEPTOR, DERA, DGKA, DGKE, DHCR7, DHRS3, DLGAP5, DNAJC18, DNASE1L3, DNM1L, DOT1L, DPM2, DPY19L1, DPYSL4, DRAP1, DSG3, DTNB, E2F3, EFEMP2, EFHD1, EFNA1, EHD1, EIF4E, ELF4, ELMO1, EMG1, EMX2, EN1, ENDOD1, ENO3, ENPP2, ENPP3, ENPP4, EPB41L4B, ETS1, F2, F2RL2, FAM135A, FAM13C, FANCF, FBXO11, FCER1A, FDPS, FDXR, FERMT2, FGF23, FIGN, FJX1, FKBP9, FLNB, FOS, FPGS, FRMD4A, FUBP1, FZR1, GADD45A, GALNT2, GATA3, GATAD2A, GDF10, GDI2, GET1, GFAP, GFUS, GGTLC1, GIMAP4, GINS2, GLDC, GMPS, GNA11, GNAL, GNG8, GNL2, GPHN, GRB7, GRN, GSN, GSTA1, GSTM4, GTF2H2, HBA2, HBG1, HBP1, HELQ, HERC4, HHIP, HLA-DQA1, HMBS, HNRNPA1, HNRNPF, HNRNPUL1, HOMER3, HOOK1, HOXA5, HPN, HPS1, HSPA9, HTR1D, IFI6, IFIH1, IFIT2, IFNA8, IFT57, IGFBP5, IL10RA, IL2RA, IL36RN, IL7R, ING4, IRX3, ISG20, ITGA4, ITGA6, ITGAX, ITGB2, ITGB4, ITGB7, JUN, KBTBD6, KCNJ1, KIF11, KIF15, KIF9, KLHL22, KRIT1, KRT18, KRT79, LAMC1, LAMP3, LAPTM5, LGALS12, LHFPL6, LHX5, LIPH, LKAAEAR1, LMTK1, LPAR1, LPXN, LRRC28, LRRC59, LRSAM1, LRTM1, LUC7L3, LY6H, LYPD6B, MACC1, MACO1, MAGED2, MAPK6, MAPKBP1, MATN2, MBNL1, MEAK7, MELK, MEN1, MESP1, MFHAS1, MFSD2A, MGAT5, MICB, MICU1, MKI67, MKKS, MMP2, MMP7, MORC4, MR1, MRPL2, MRPL33, MRPL39, MRPL57, MRPS33, MSMO1, MSX2, MTFR2, MTHFD1L, MTX1, MVK, MX1, MYO1D, NAALADL1, NADK, NAV3, NCKAP1, NCKIPSD, NCR1, NDC80, NELL1, NFAT5, NFATC2IP, NFKBID, NFU1, NFX1, NID2, NMI, NOL4L, NOMO3, NOS1AP, NPR3, NQO2, NR1D1, NR3C1, NR4A2, NRIP1, NRTN, NSFL1C, NSG2, NUCKS1, NUP205, NUP50, OGFRL1, OR1S1, OR2T10, OR52H1, OR5D14, OR8U3, OXCT1, P3H2, PAK2, PANX2, PAPPA, PATL1, PATZ1, PBX2, PCDHGA4, PCDHGC3, PCMTD1, PCNP, PDCD4, PDE6A, PDGFB, PDGFD, PDLIM3, PEA15, PFKM, PGLS, PGM2L1, PGS1, PHIP, PHOSPHO1, PHYH, PIGC, PIK3CA, PIK3R1, PIK3R2, PITPNC1, PLEKHH1, PLG, PMCH, PNMT, PNPT1, POGLUT1, POLR1F, POP7, POT1, PPP1R13L, PPP1R14A, PPP1R14B, PPP2R3C, PPP2R5B, PPP3CB, PRMT1, PSG4, PSIP1, PSMA3, PSMB6, PSMC5, PSMD10, PSMD11, PSME3, PSTPIP2, PTGFRN, PTPN6, PTPRE, PUS1, PYGB, QPRT, RAB14, RAB37, RAB3GAP2, RAB44, RAB5C, RAC1, RACGAP1, RAD54L, RAPGEF5, RASGRP3, RASSF1, RAVER2, RBPMS2, RDH11, RDX, REEP4, RETREG1, RFLNB, RFTN1, RHBDF1, RHBG, RIMBP3B, RMI2, RNASE6, RNF6, RNGTT, RPL28, RPS23, RPS3A, RTCA, RTN4, RUNX1T1, RUNX2, RWDD1, S100A1, S100A10, S1PR1, SCOC, SDF2L1, SEPHS1, SERPINA1, SFRP2, SGPL1, SH2B2, SH3BP1, SH3GL1, SH3RF1, SHISA2, SHPK, SIRPA, SIRT1, SKA2, SKP2, SLA, SLC12A1, SLC15A2, SLC16A2, SLC16A3, SLC19A2, SLC25A1, SLC27A1, SLC33A1, SLC39A14, SLC41A1, SLC44A4, SLC6A8, SLCO2A1, SMAD7, SMC6, SMIM24, SMO, SMURF2, SNU13, SOCS5, SPRR1A, SPSB3, SPTA1, SQSTM1, SSR1, ST3GAL5, ST7, STARD7, STAT1, TAC1, TAF5, TAOK1, TARBP1, TBC1D5, TCHHL1, TCL1A, TCP1, TESC, TESK1, TFB1M, TGIF1, THAP11, THAP3, TIMP3, TINCR, TJP3, TLE3, TMEM144, TMEM14C, TMEM204, TMEM37, TMEM45B, TMEM50B, TMPRSS2, TMPRSS4, TOP2B, TP53, TPD52, TPR, TPX2, TRAPPC12, TRIB1, TRIM22, TRIM47, TSLIG3A, TSR3, TTC7A, TUBA4A, TUBB6, TXNRD1, UBALD1, UBAP2, UBAP2L, UBC, UBE2C, UBE2D1, UBE2G1, UBE3B, UBE4A, UBXN8, UGDH, UPP1, USP1, UTP20, VANGL1, VCAM1, VDR, VIM, VNN2, WFS1, WIPF1, WNT2B, XRCC4, ZBED3, ZDHHC13, ZFP69B, ZFYVE16, ZMYM1, ZNF117, ZNF132, ZNF160, ZNF165, ZNF202, ZNF217, ZNF286A, ZNF449, ZNF451, ZNF519, ZNF652, ZNF689, ZZZ3

Column: 1476-4598-12-70-S6.xlsx-c2_all_v3_1_symbols_7ARACNE_FAe-Unnamed_194
Genes (544): ACBD3, ACP3, ACTN1, ADAMTS14, ADCYAP1R1, AFF1, AHNAK, AIM2, AK2, AKAP7, ALDH1L1, ALDH4A1, ALDH5A1, ALG1, ALKAL1, ALPL, AMD1, AMELX, APOC1, APOL2, ARF3, ARHGEF40, ARHGEF9, ARID1B, ARID4A, ARL1, ARL5B, ARMCX2, ASAH1, ASCL2, ATF7, ATIC, ATP1B2, ATP6V0B, ATP6V0D1, ATP9B, AURKA, B3GNT3, BATF2, BAZ2B, BCAR1, BCAS2, BHLHE40, BIRC3, BMPR1B, BRCA2, BTK, C3orf52, CACUL1, CALM2, CALR, CALU, CCDC86, CCL2, CCL20, CCR5, CCT7, CD276, CD38, CD5, CD68, CD8B, CD9, CD93, CD99, CDC45, CDK5RAP2, CDKAL1, CDKN2D, CDT1, CEACAM6, CEBPG, CELF2, CEP350, CES1, CFHR3, CFL2, CH25H, CHFR, CHTF18, CKS2, CLEC2B, CLN8, CMSS1, CNIH1, CNPY3, COG6, COIL, COL10A1, COXFA4, CPT1B, CREBBP, CRIP1, CRISP2, CRKL, CRYBA1, CRYBA4, CSNK2A2, CSPG4, CSTB, CTDP1, CTNNA1, CTNNBIP1, CTSC, CXCR4, CXorf38, CYB561, CYB5D2, CYP11A1, CYP1B1, CYP7B1, CYSTM1, DAB2, DAD1, DAPK2, DBP, DDT, DDX60, DENND11, DEPDC5, DGKD, DIO1, DKC1, DLGAP4, DMRTA1, DNAAF1, DNAJA3, DNALI1, DNM2, DPY19L4, DRAP1, DSCC1, DSG2, DUSP6, DYNC1I1, EFHD1, EGR2, EHD4, EIF1AX, ELOVL1, ELOVL5, ENPEP, EREG, ESPN, EXOSC10, EZH2, EZR, FABP4, FAM167B, FANCF, FARS2, FBN2, FGF18, FKBP14, FMOD, FNTA, FNTB, FOSB, FOXJ1, FTL, FUT9, FXYD5, G6PC1, GABARAPL1, GABBR2, GAD1, GAL3ST1, GASK1B, GCA, GJB1, GLUL, GNG2, GNL2, GOLPH3, GPHN, GPR137B, GPX1, GRWD1, GSTP1, H2BC12L, HARS2, HAS2, HAT1, HDGF, HEY1, HHIPL1, HJURP, HK1, HMCES, HMGA2, HMOX1, HNRNPC, HNRNPLL, HOPX, HOXA1, HPSE, HSD11B1, HSD17B1, HSPB1, HSPBP1, HTR7, ICOSLG, ID2, ID3, IDH3A, IFI16, IFI35, IGF2BP2, IGF2R, IGFBP4, IGHMBP2, IKBIP, IL1R1, IL21R, IL22RA2, IL27RA, INHBE, INPPL1, INSIG1, INSL3, INTS2, IQCE, IQGAP1, IRGM, IRGQ, ISOC1, ITGA6, ITGB1, ITGB2, ITK, IVNS1ABP, JAG2, JMJD6, KAT2B, KAT5, KATNB1, KCNA3, KCNF1, KDELR3, KDM5D, KHK, KIF14, KLF11, KLF7, KLHDC8B, KNL1, KPNA1, KPNA6, KRCC1, KRT10, KRT6B, KYAT1, LGALS3BP, LGALS8, LHFPL6, LIMK1, LITAF, LMLN, LONRF3, LRAT, LRCH4, MAN1C1, MAP1B, MAPK6, MBNL1, MBTD1, MED13L, MED17, MEST, METTL9, MFAP4, MFGE8, MIS18BP1, MKKS, MKNK2, MLLT3, MPHOSPH10, MRPS27, MRRF, MT1B, MT4, MTCH1, MUC2, MUC4, MYBL2, MYH11, MYH4, MYO15B, NAA35, NAPA, NAPB, NAV2, NAV3, NDUFAB1, NDUFS5, NECAB2, NEURL1B, NINL, NIPBL, NMT2, NOXO1, NPLOC4, NR1I2, NRN1, NRN1L, NTN3, NTRK2, NUB1, NUP133, OAS2, ODC1, OGFOD2, OR52N4, OR5L1, OR5M3, OR5T3, OR9Q1, OVOL2, P2RY1, PALD1, PAPOLA, PAPSS2, PBX3, PCDHGA3, PCGF5, PDK2, PDLIM3, PDLIM4, PDSS2, PEA15, PEX1, PEX19, PGBD1, PHC1, PHF2, PHF6, PIK3C3, PIK3CB, PKNOX2, PKP2, PLA1A, PLA2G4A, PLAGL1, PLGRKT, PLK2, PLOD3, PLXNC1, PNOC, POC1B, POLH, POLR3K, PPIL6, PPP1R12A, PPTC7, PPWD1, PQBP1, PRDM4, PRDM5, PREPL, PRIM2, PRKCB, PRKDC, PRKX, PRNP, PROS1, PRPS2, PSD, PSMB9, PSMD11, PSME4, PTBP1, PTGR1, PTPN2, PTPN22, PTPRF, PTPRK, QKI, RAB22A, RAB3B, RAF1, RAP1GDS1, RASEF, RASGRP3, RASSF4, RBBP6, RBSN, RECK, RFX7, RGL1, RGS12, RGS8, RNASE1, RPL27, RPS20, RPS24, RPS4X, RPS6KA3, RRM1, RRP1, S100A12, S100A5, S100P, S1PR5, SAMD9, SAMHD1, SAMSN1, SAP30, SAPCD1, SBSPON, SCHIP1, SCPEP1, SDHD, SEC11A, SELENBP1, SELENOP, SEMA4A, SEMA5A, SEMA6C, SENP1, SEPTIN4, SERPINB1, SERTAD2, SGCE, SH2D5, SIM1, SINHCAF, SIX2, SKI, SLC11A1, SLC12A4, SLC16A9, SLC17A7, SLC1A2, SLC1A5, SLC22A15, SLC22A5, SLC24A3, SLC24A4, SLC25A24, SLC25A5, SLC27A5, SLC29A2, SLC29A3, SLC2A1, SLC2A5, SLC35A2, SLC43A3, SLCO4C1, SLIT3, SMARCA1, SMIM29, SNAI2, SNX27, SNX3, SOCS2, SORCS3, SORD, SOS1, SOX6, SOX9, SP3, SPAG6, SPOP, SPSB4, SPTAN1, SRSF2, ST14, ST3GAL1, ST6GALNAC4, ST8SIA1, STARD10, STAT1, STX12, STYK1, SUDS3, SULF2, SULT1A1, SYTL5, TALDO1, TARBP1, TBC1D31, TCF4, TCIRG1, TEAD2, TEAD4, TEX19, TFG, TFRC, TGDS, TGFBR2, THAP6, THRAP3, TIA1, TIAM1, TIMM8B, TIMP3, TJP3, TLE1, TLN2, TM7SF2, TMED4, TMEM101, TMEM140, TMEM205, TNFAIP3, TNFSF9, TOMM40, TOX, TP53, TRAF1, TRIM45, TSPAN8, TUBB6, TUBG1, TUFT1, TUSC3, TYROBP, UBA2, UBALD1, UBE2G2, UBE2Z, UNC119, UROS, VDAC2, VLDLR, VPS35, WASL, WDR45, WFDC2, WFS1, WNT8B, YWHAG, ZC3HAV1, ZEB1, ZMYM3, ZNF140, ZNF141, ZNF148, ZNF200, ZNF292, ZNF397, ZNF512, ZP3, ZSCAN5A

Column: 1476-4598-12-70-S6.xlsx-c2_all_v3_1_symbols_7ARACNE_FAe-Unnamed_195
Genes (534): ABCC4, ACAT1, ACOX1, ACSL1, ACSL4, ACSL6, ACYP2, ADAMTS1, AFAP1L1, AFF2, AGRN, ALDOC, ALYREF, ANGPT1, ANGPTL5, ANKZF1, ANXA4, APBB2, APIP, APMAP, APOC1, AQP1, ARHGAP24, ARHGAP35, ATAD2, ATL2, ATMIN, ATP1B3, ATP2A3, ATP6AP1, ATRIP, B4GALT4, BACH1, BCL11A, BCL6, BIRC3, BOLA1, C20orf203, CALM3, CASP1, CASP2, CBFB, CBLN4, CBR3, CCAR1, CCDC80, CCDC85B, CCL20, CCSER2, CD151, CD247, CD28, CD55, CDC20, CDH19, CDH23, CDK5RAP2, CDON, CDS2, CEACAM6, CEBPA, CEBPB, CELF4, CENPA, CEP135, CEP15, CEP170, CEP76, CETN3, CFAP90, CHD7, CHI3L2, CITED2, CKMT1A, CLDN7, CLDN9, CLEC3B, CLXN, CMTM2, CNTN1, CNTNAP2, COBL, COL11A1, COL13A1, COL1A2, COL4A1, COL4A6, COPB1, COTL1, COXFA4, CPA6, CPEB4, CPQ, CRLF3, CTNNB1, CTSZ, CTTN, CUL5, CX3CR1, CXCL10, CXCL6, DAPK2, DBF4, DCAF8, DCLRE1B, DEPTOR, DKK1, DNAJA4, DNAJB5, DNAJC15, DNM3, DOK3, DONSON, DSC3, DUSP1, DUSP6, EDC3, EEF1AKMT3, EFHD1, EIF2B5, EIF3A, EIF4E2, EIF4EBP1, EIF4G2, EIF5, ELF3, ELF4, ELL2, EML2, ENPP2, EP400, EPB41L4B, ESCO2, ESYT1, EVL, EXOC3L2, FAM199X, FANCC, FANCD2, FASTK, FBRSL1, FBXO31, FBXO33, FBXW11, FDFT1, FEN1, FERMT3, FETUB, FIG4, FKBP10, FKBP4, FMNL2, FMOD, FOXA2, FOXJ2, FPR1, FRYL, FSIP1, FURIN, GABBR2, GABRA5, GABRE, GALNT15, GAS1, GCSH, GJD2, GNA11, GOLM1, GPC3, GPR135, GREB1, GRHL1, GRIK2, GSTO1, GTPBP2, GTSE1, GULP1, GYPC, HAUS4, HCCS, HDAC7, HDGF, HECTD2, HELZ, HERC4, HIRA, HLA-DRB1, HM13, HMG20B, HMGCS2, HNRNPAB, HOXA11, HOXA9, HS3ST1, HSPA1B, HSPH1, HTR1B, IDH1, IDH2, IDS, IFI44, IFIT2, IFNA10, IGFBP7, IL18, IL1R2, ING3, INHBA, INPP1, IPO11, IRF2BP2, ISOC1, ITCH, ITGB2, ITPR2, KAT6A, KCNJ4, KCNMA1, KCTD12, KIF11, KIFBP, KISS1, KLF11, KLHL23, KPNA6, KRT8, KYNU, LAS1L, LCN2, LDLRAD4, LEPROT, LGALS3, LGALS8, LHX8, LMAN1, LMX1A, LPP, LRP12, LRRC46, LRRC59, LTB4R, LTBR, MAB21L2, MACC1, MAGED2, MAL, MAP2, MAP2K4, MAP3K13, MAP3K8, MAPK1, MARCHF6, MARCKS, MARVELD1, MBD2, MBNL1, MBP, MCFD2, MCM8, ME2, MECP2, MED4, METTL9, MGP, MIGA1, MITF, MMD, MMP13, MRPL32, MRPL57, MRPS26, MRTFB, MT1A, MTCH2, MTF2, MTHFD1, MTRF1, MTX1, MUC4, MUS81, MYH10, MYLK, MYO10, NAAA, NAP1L2, NCOA1, NDE1, NDRG1, NEBL, NET1, NFIB, NPFF, NR2F6, NR5A2, NRIP1, NSL1, NSMCE1, NT5E, NTPCR, NUDT1, NUP210, NUP42, NUP98, OAS1, OAZ1, OBI1, OLA1, OPRM1, OR2A2, OR52N5, OR5D18, OR5M8, OR8U3, ORAI2, ORC3, P2RY13, PAM, PARL, PARP9, PAX8, PCLAF, PCP2, PDK4, PDPK1, PEAR1, PEX10, PGAP3, PHB1, PHKA1, PHLDA2, PI4K2A, PIK3CD, PIK3R3, PINK1, PKD2, PKP4, PLA2G7, PLAAT3, PLEKHA2, PLEKHG3, PLK2, PLN, PLPP2, PLS3, PLXDC1, PMEPA1, PML, PNOC, POLE2, POLE4, POMT1, POU2F1, PPIC, PPP1R16B, PPP5C, PRAME, PRKAA2, PRKACA, PRPF38B, PRR16, PRRT1, PSMB1, PSMD12, PTGES3, PTPN21, PTX3, PURB, PYGO2, QSOX1, RAB8B, RAB9A, RABL3, RANBP2, RARB, RASAL3, RASSF2, RBM14, RBM22, RBM33, RCBTB2, RDH11, RDX, RGCC, RGP1, RGS13, RGS6, RHEB, RHNO1, RILP, RIMOC1, RIMS2, RND3, RPL12, RPL36AL, RPS15A, RPS25, RPS4X, RPS4Y1, RRM2, RUFY3, RUVBL1, S100A12, S100A4, S1PR1, SAA4, SALL4, SAP30, SAP30BP, SCGB2A1, SCML2, SEC22C, SEH1L, SEPTIN11, SERPINB1, SERPINB10, SERPINB3, SERPINB5, SERPINE2, SETDB2, SGK1, SH3BGRL2, SH3KBP1, SH3YL1, SIK3, SIRT3, SKIL, SLAMF8, SLC16A10, SLC17A4, SLC18A2, SLC23A2, SLC27A3, SLC30A1, SLC30A7, SLC35B4, SLC3A2, SLC43A3, SLC51A, SLC5A12, SLC5A6, SLC6A6, SMAD7, SMARCA1, SMARCD2, SMARCE1, SMPDL3A, SMS, SMTN, SPHK1, SPPL2A, SPRY2, SPTB, SPTBN1, SPTLC2, SREBF1, SSR3, SSTR1, ST13, STRADB, STRBP, STRN3, SYNM, SYPL1, SYT1, TAOK1, TBX3, TCF7, TCIRG1, TFAP2B, TFRC, TGFB2, TGFBI, THBD, THBS1, TIE1, TIMM44, TIMP2, TKT, TLCD3A, TLL2, TMC6, TMEM97, TMPO, TNFAIP3, TNFAIP6, TP53INP1, TPO, TPP1, TRAF5, TRMT5, TRUB2, TSPAN7, TTC23, TTLL1, TUBB4B, TUBB6, TXNRD2, U2AF2, UBB, UBE2D3, UBE2E1, UBE2H, UBE2K, UBE2L6, UBE2V2, UBTF, URB1, USP14, VAMP2, VCAN, VCX2, VDAC3, VGF, WARS1, WDR77, WEE1, WNK1, WNT5A, XBP1, XRCC3, YJU2, YWHAQ, ZC3H12A, ZDHHC3, ZFP36L1, ZFR2, ZFYVE26, ZNF318, ZNF599, ZNF608, ZNF639, ZNF646, ZWINT, ZYX

Column: 1476-4598-12-70-S6.xlsx-c2_all_v3_1_symbols_7ARACNE_FAe-Unnamed_196
Genes (539): ABI3BP, ABRAXAS1, ACBD3, ACOT6, ACTR2, ACVRL1, ADA, ADAM8, ADCYAP1, ADGRD1, ADI1, ADISSP, ADK, ADSS1, AGGF1, AGPAT4, AGRN, AHCY, AHNAK, AIF1, AJUBA, AK1, AKAP12, AKAP13, ANAPC1, ANAPC15, ANKRD46, APBB2, APLP2, APMAP, APOOL, ARHGAP11A, ARHGAP21, ARHGAP29, ARL4C, ARSA, ARSJ, ASB16, ASCL1, ATP1A2, ATP2A3, ATP5MC1, ATP6V0A1, ATP6V0C, ATP8A1, AUTS2, BAIAP3, BATF3, BBS1, BCAT1, BCCIP, BCL10, BCL11B, BOLA2, BORA, BRD2, BRD7, BRWD1, BST2, C14orf119, C2orf76, C8A, CACNA1H, CACNG1, CACNG2, CAMK4, CANX, CARD9, CAST, CCK, CCN2, CCNA1, CCNE2, CCNG1, CCR6, CCT3, CD14, CD151, CD2, CD3D, CD4, CD48, CD55, CD69, CD86, CDC50B, CDH2, CDH8, CDK19, CDKN1C, CELSR3, CENPI, CGNL1, CHD2, CHORDC1, CHST12, CKAP2L, CKS2, CLCN5, CLDN23, CLDN9, CNIH4, CNNM1, COA3, COBL, COL4A6, COPS2, COX7A1, CPSF4, CPSF7, CREBL2, CRIP1, CRMP1, CRYBA2, CSPG5, CTDSPL2, CTSC, CTSO, CYBA, CYLD, CYP11A1, CYP1A2, CYP2E1, DARS1, DAZAP2, DBR1, DCP2, DCTN1, DDIT3, DDIT4, DEPDC1, DGKE, DIPK1B, DIS3, DLG5, DMTN, DNAJC9, DPP4, DPP8, DPYSL5, DRC11, DST, DYNC1I1, EBF2, EFNB2, EGFR, EIF2D, EIF4A3, EIF4EBP1, ELFN2, ELOVL5, EMC7, ENPP4, ENTPD1, EPS15, ERBB2, ERBB3, ERGIC2, ESCO2, ESM1, ETNK1, EXOSC6, EXT1, FAM120A, FAM181B, FAM86B2, FASN, FBXO22, FDFT1, FGF2, FHL1, FLCN, FLVCR2, FMNL1, FMO2, FNDC5, FOXA1, FOXD1, FSCN1, FUT2, FXYD2, GABRA6, GALNT10, GAMT, GATA3, GATAD1, GCNT3, GFRA2, GGH, GLB1L2, GPD1L, GPER1, GPM6B, GPRASP2, GSE1, GSN, GSTK1, GTF2E2, GTPBP2, GZMA, H2BC12L, H3C7, HAGH, HAMP, HBA1, HCCS, HCN3, HEXIM1, HS3ST3A1, HSD3B1, HSPA1A, HSPA1L, HTR7, IFIT3, IFNGR1, IGFBP4, IGL, IL23A, IL2RA, IL2RB, IL36RN, IL4I1, INPP4B, INSM1, INTS12, IQGAP2, IRX3, ISG15, ITGB3, ITGB8, ITPR3, JMJD1C, KATNAL1, KCMF1, KCNC2, KCNV1, KCTD10, KHDRBS1, KIAA1143, KIF11, KIF20B, KIT, KLF10, KLF2, KLF5, KLHL24, KLHL5, KMO, KMT5C, KNG1, KPNA2, KRT8, KRTAP4-4, KSR1, LAGE3, LAMC2, LAT2, LBH, LBR, LDAF1, LILRA2, LIMS1, LMO1, LNPK, LPIN2, LPXN, LRG1, LRP12, LUZP1, LYRM9, MAEA, MAFF, MAN1A1, MAP3K20, MAP4K1, MAP4K5, MAPKAPK2, MAPRE2, MBL2, MBOAT1, MCC, MCM4, MFN2, MINPP1, MME, MMP1, MMRN2, MNAT1, MORC4, MRGPRX3, MRPL12, MRPL13, MRPL2, MSR1, MT1X, MTARC1, MTDH, MTF2, MTHFD2, MTMR4, MTNAP1, MUC5AC, MYBL1, MYD88, MYLK, MYO9B, N4BP2L1, NAGS, NANOS1, NASP, NBL1, NBPF10, NCAPG2, NCKIPSD, NCR2, NDUFB11, NDUFS7, NEDD4L, NEIL3, NEK2, NFATC3, NFIX, NFKB1, NHEJ1, NID1, NID2, NIN, NIPSNAP2, NKX6-1, NOC3L, NOLC1, NOS1, NOTCH4, NSL1, NTN4, NUCB1, NUDCD1, NUDT6, NUP42, OAF, ODC1, OLFM1, OR2AT4, OR52N2, OR5AR1, OR5AS1, OR9Q2, OSR2, P2RX7, P2RY14, P2RY6, PAFAH2, PAIP1, PAM16, PAQR4, PARG, PASK, PCP4, PCSK6, PDE6A, PDHB, PDIA3, PGAP1, PGGHG, PGK2, PHLPP1, PIK3CG, PIK3R1, PIP4K2B, PKD1, PLA2G15, PLA2G2D, PLA2G2E, PLAAT4, PLEKHG4, PLEKHS1, PLSCR1, PMAIP1, PMM2, PNPLA3, PNPLA7, POFUT4, POLD4, POMC, PON2, PPAT, PRC1, PRKAR2B, PRMT5, PRSS50, PRTN3, PSAT1, PSMA7, PSMD13, PTDSS2, PTX3, PUDP, QSER1, RAB22A, RAB27A, RAP2A, RARG, RBP4, RCN1, RELA, RGS5, RHOD, RIN3, RNASEH2A, RNF141, RNF185, RNF216, RNF41, RPN2, RPS26, RPS5, RRP15, RTN2, SCAMP1, SCD, SCG5, SCRN1, SDR39U1, SELL, SEMA3B, SEMA3F, SERPINF1, SERPINH1, SGCB, SH3GL3, SHC2, SHISA6, SHROOM3, SLC11A2, SLC15A2, SLC1A2, SLC22A4, SLC25A21, SLC2A1, SLC30A2, SLC35H1, SLC5A1, SLC7A5, SLC9A6, SLCO4A1, SMAD4, SMAD6, SMAD7, SMCO4, SMIM7, SMIM8, SMN1, SMPD3, SNRPA1, SNX5, SORL1, SORT1, SOX5, SPAG17, SPAG5, SPG21, SPIC, SPMIP6, SPRY2, SPTBN1, SPTLC3, SRFBP1, SRGN, SRP19, SRPX, SRRT, SRSF2, SSPN, STAM2, STEAP2, STK3, SYCP1, SYNCRIP, SYT11, TACC3, TAF4, TBC1D16, TBC1D30, TFAP2A, TGS1, TH, TIMM13, TJP2, TLCD1, TLR1, TLR4, TM4SF5, TMED4, TNFAIP1, TNIP1, TNMD, TNPO1, TNS1, TP53, TPI1, TRIB1, TRIM26, TRIM38, TRIML2, TSC22D3, TSEN2, TSPAN17, TTC28, TUBA3D, TUBA4A, TUBB2B, TUBB3, TXNIP, TYMS, UBE2L3, UBL3, UGDH, UMPS, UPP2, UQCC1, USP7, UXS1, VAMP1, VAPA, VBP1, VPS72, VSIR, WARS1, WRAP73, XRCC1, YBX1, YKT6, YWHAQ, ZDHHC2, ZFP69B, ZMYM2, ZNF235, ZNF264, ZNF503
